Gene lists read by software from the paper's tables and supplementary files (Rummagene). Names were converted to human gene symbols, whatever the organism studied; row order is not kept.

Genes (6): BTN1A1 FST LYST MAP3K14 SLC22A12 TST
Column: fvets-09-871206.nxml--Unnamed_0
Caption: all sources of variation and the means adjusted by least squares are presented in **Table 1**  Mean and standard deviation of the physiological and biophysical variables assessed in adult female buffaloes in the Eastern Amazon during the HTTVariableBTRRESTCSTTSTRSTFSTCompSTHSCHS

Paper: PMC9175032
